Gene lists read by software from the paper's tables and supplementary files (Rummagene). Names were converted to human gene symbols, whatever the organism studied; row order is not kept.

Genes (13): PSMD1, RPS13, RPS15, RPS16, RPS17, RPS18, RPS20, RPS23, RPS24, RPS26, RPS27, RPS28, RPS29
Column: 12866_2021_2288_MOESM1_ESM.docx-1-Patient
Caption: met and written informed consent was obtained, participants were included in the study (Table **S1**)  Additional file 1: Table S1. Inclusion and exclusion criteria for COPD patients in this study. Table S2. Clinical characteristic of patients. Table S3. Comparison of the number of amplicons and operational taxonomic units for each sample for the targeted metagenomics and IS-Pro methods. Figure S1. Relative abundance of specific phyla in the sputum microbiome of COPD participants as detected by targeted metagenomics and IS-Pro methods (n = 23). The dots represent the different abundances of each sample, according to the different phyla. Phyla that are depicted with a single line on the y-axis were not present in any samples for that method. Figure S2. Bar plots showing the relative abundance of genera in the sputum microbiome of COPD participants as characterised by targeted metagenomics and IS-Pro methods (n = 23). The operational taxonomic units that could not be classified at a genus level are indicated as NA on the graph. Figure S3. The distribution of the unclassified operational taxonomic units (OTUs) at a class level of the sputum microbiome of COPD participants for targeted metagenomics and IS-Pro methods by phyla. At a class level, all the OTUs from targeted metagenomics could be classified

Paper: PMC8371770
